Gene lists read by software from the paper's tables and supplementary files (Rummagene). Names were converted to human gene symbols, whatever the organism studied; row order is not kept.

Genes (5): SFTPD, SFTPB, SFTPA2, SFTPA1, SFTPC
Column: DataSheet1.docx-0-Gene
Caption: Click here for additional data file

Paper: PMC8989419
